Paper: PMC7808533
Gene lists read by software from the paper's tables and supplementary files (Rummagene). Names were converted to human gene symbols, whatever the organism studied; row order is not kept.

Column: medi-100-e24073.nxml--Unnamed_0
Caption: 5. The risk score was calculated as follows: [(CXCL5) × 0.0065] + [(PLAU) × 0.003**1**]  General characteristics of the IRGs in the risk signatureGene symbolCXCL5PLAURNASE7IGHD3-22IGKV1-6SEMA4CAPLNTSLPFGFR4TRAV39
Genes (7): CXCL5, TSLP, PLAU, APLN, RNASE7, SEMA4C, FGFR4
